Paper: PMC7373230
Gene lists read by software from the paper's tables and supplementary files (Rummagene). Names were converted to human gene symbols, whatever the organism studied; row order is not kept.

Column: ns-02-ns20170191.nxml--Interacting_protein
Caption: interactions that have at least been verified using full-length proteins expressed in mammalian cells (**Table 1**)  Known interactions of LNX1/2 proteinsNUMBNUMB-likeSHOOTINCASPR4CLAUDIN-1, 2, 17JAM4CARERC1, ERC2LIPRIN-α1, -α3ERBB2CD8-αKCNA4EPHA7BozozokE4F1TCF3TLE3HDAC1NP9SKIPHOXA1KLHL11KIF7SYNGAP1SRGAP2MID2AKAP13PBKBCRc-SRCRHO-CPAK6PLEKHG5PKCαTYK2RNase-LMAGEB18
Genes (24): MID2, BCR, IGSF5, SRGAP2, NUMB, TYK2, PAK6, PBK, SRC, EPHA7, PLEKHG5, SYNGAP1, HOXA1, TLE3, E4F1, TCF3, ERBB2, KIF7, KLHL11, HDAC1, CNTNAP4, MAGEB18, KCNA4, AKAP13
